Paper: PMC12752460
Gene lists read by software from the paper's tables and supplementary files (Rummagene). Names were converted to human gene symbols, whatever the organism studied; row order is not kept.

Column: ja5c17299_si_001.pdf-0-S3
Genes (12): RPS16, FAU, RPS15, RPS21, RPS18, RPS20, RPS5, RPS25, RPS13, RPS19, RPS28, RPS17
